Paper: PMC9634547
Gene lists read by software from the paper's tables and supplementary files (Rummagene). Names were converted to human gene symbols, whatever the organism studied; row order is not kept.

Column: Table1.XLSX-S2-Table_S2_Metal-dependent_necroptosis_related_genes_involved_in_this_work
Caption: Click here for additional data file
Genes (462): ACSF2 SCAF11 NPC1 GRID2 FTL BACH1 TMEM74 ATG4C PTGS2 NOS2 NOX3 FKBP1B NLRP7 STK11 NBR1 PEX3 HNF4A NCF2 IDH1 IL6 VMP1 SCD MAFG MIOX ALOX15B LURAP1L RPL8 MAP1LC3B ATG9A PINK1 GSDMB CYBB BMAL1 SLC40A1 ANO6 FTMT CX3CL1 NGB CAPNS1 PYCARD FKBP1A SLC2A12 CASP4 BCL2L1 ATG12 EIF2AK3 FTH1 SIRT2 NRG3 EIF2AK4 NOD1 CXCR4 NFE2L2 MAP1LC3A AKR1C3 NNMT TXNRD1 SUPT20H PGD GPX2 HERPUD1 NOX5 HIF1A CAPN2 ACSL3 LIPT1 FBXW7 UVRAG ULK3 DDIT4 SERPINA1 FAS KLHL24 HSF1 RIPK1 TNFAIP3 BAG3 ATG10 CDKN1A NFS1 WDR45B RB1CC1 MYB SLC38A1 SIRT1 HMOX1 RAB11A ATG3 SLC3A2 PROM2 CDKN2A HIC1 IL24 WDR45 ATG101 ZFYVE1 BRD4 BAG1 CASP9 MLST8 FADS2 RELA FDX1 EGFR PLIN2 SLC7A11 SESN2 ARNT ARSB MAP1LC3C CHMP6 ITGB4 ATF4 TUSC1 SETD1B SLC1A4 HBA1 ATG16L1 LIPT2 MTOR ZEB1 STAT3 ACVR1B RAB33B BNIP3L ALOX12 HRAS PIK3C3 G6PD FOXO3 DAPK2 PIK3R4 EIF2AK2 SQSTM1 ATIC TP73 PDHB YWHAE HSPB8 GOPC NLRP6 PRKAA2 MAPK9 MTMR14 KEAP1 PRDX1 CD44 CHMP5 GDF15 CCL2 CAPN10 ATG2B CISD1 HAMP RAB1A RRM2 SLC31A1 PELP1 CEBPG NQO1 PPP1R15A GABARAPL1 GNAI3 IL18 HGS TNF IKBKE GABPB1 CHAC1 IL1B SLC2A8 SPNS1 PEX14 DUSP1 MAPK3 SLC2A3 USP10 PIK3CA SLC7A5 TSC1 PRDX6 SLC2A6 NLRP3 EIF4G1 RAC1 PRKAR1A ZFP69B WIPI2 SLC1A5 ATG7 RAB24 DLAT SELENOS PRKAB1 ANGPTL7 EIF4EBP1 EMC2 TF DLC1 DRD4 CAPN1 ATP6V1G2 GSDMA MAPK14 PDHA1 ATM ATP5MC3 ASNS BNIP3 RHEB BAX NF2 PJVK SPHK1 GPX4 ATG16L2 NRG2 BAP1 MAP2K7 ST13 RACK1 CASP8 CTSB VDAC2 IRGM TFAP2C ALOX5 MTDH PHKG2 XBP1 DIRAS3 NCKAP1 ARSA FANCD2 SAR1A CBS IREB2 MT3 CDO1 JUN SCP2 PLCG1 MBTPS2 ZFP36 PRKCQ GCLC HSPA8 ARRDC3 NOX1 PLIN4 CALCOCO2 GLS2 CD46 TRIB3 TIRAP NRAS MTF1 RB1 FOS DRAM1 PRKN HSP90AB1 TBK1 ALB MAPK8 AKR1C1 EDEM1 NOD2 STMN1 PEBP1 ALOX12B TLR4 ULK2 ELAVL1 YY1AP1 ERO1A DUOX2 LPIN1 RGS19 CHMP4B GOT1 TUBE1 VEGFA CXCL2 WDFY3 CLN3 DLST HSPA5 ATG5 BIRC5 OTUB1 DRD5 NFKB1 TFR2 DDIT3 SP1 IKBKB BCL2 NKX2-3 PCK2 BAK1 SLC2A1 CASP6 CFLAR PRKCD EEF2 GSDME MT1G MYC AIM2 CASP3 ZNF419 ENPP2 SOCS1 CS SH3GLB1 CAV1 EIF2S1 NRG1 ATG14 CA9 HSD17B11 BECN1 NLRP2 AURKA NOX4 GSDMD RAF1 FH ULK1 GCH1 HELLS WIPI1 TM9SF1 EPAS1 ISCU CCR2 GABARAPL2 NLRP1 DPP4 RUBCN TGFBR1 DAPK1 DNAJB6 BIRC6 NAF1 RPTOR HILPDA ATG4B CAMKK2 AGPAT3 TP53 RGS4 CTSD ITPR1 DLD BNIP1 ATP7A NAMPT ATG13 SLC2A14 RAB5A FLT3 APOL1 PTK6 LIAS DNAJB1 ERN1 ITGA3 CASP5 KIF5B CASP1 STEAP3 ATF3 MUC1 TP53INP2 PARP1 DUOX1 JDP2 PRKACA FADD RPS6KB1 GSDMC MAPK8IP1 ATG9B MAP3K5 TXNIP ATG4D CAPG ATP7B ITGA6 HSPB1 KRAS UBC OXSR1 ATF6 FOXO1 TSC22D3 EGLN2 EEF2K HDAC1 LAMP2 TP63 AMBRA1 SRXN1 P4HB AIFM2 CISD2 GLS LPCAT3 CDKN1B BID GABARAP PTEN SNX4 PEA15 ERBB2 ACSL4 IFNG GPT2 LONP1 ACO1 GCSH VAMP3 IL33 GAA ABCC1 PML TNFSF10 CANX PSAT1 ITGB1 MAPK1 ELANE HMGB1 HAVCR1 TFRC VLDLR PRKAA1 LAMP1 RAB7A SAT1 HDAC6 NLRC4 TMBIM4 SRC ATG2A GAPDH CTSL PANX1 CHMP2B ALOX15 AKR1C2 VAMP7 ATG4A ALOXE3 DNAJB9 NCOA4 GRID1 DBT CARS1 TSC2

Column: Table1.XLSX-S3-Unnamed_1
Caption: Click here for additional data file
Genes (84): NLRP6 BNIP3 TMEM74 FOS CHAC1 JDP2 HBA1 IL6 ZFP69B ZFP36 ITPR1 FANCD2 TP63 AKR1C1 PSAT1 GSDMC GRID1 CDO1 NRG2 TP53INP2 CDKN1A AKR1C2 IFNG ELANE DUSP1 PINK1 VLDLR TRIB3 ERBB2 NOS2 AURKA GRID2 BIRC5 MAP1LC3C HAMP AKR1C3 SLC1A5 CDKN2A DIRAS3 HILPDA PLIN4 PRKN HSPB1 ATG9B PCK2 ZEB1 ATP6V1G2 ALOX15B HELLS MYB MAPK3 ALB BAG3 NOX1 NGB SLC2A12 TFRC RRM2 NKX2-3 GABARAPL1 NRG3 HSPB8 NOX4 ALOX15 MT3 DUOX1 CAV1 BCL2 ATF3 JUN CCL2 PRKAA2 MIOX RGS4 MT1G ANGPTL7 ALOX12 TXNIP TSC22D3 GDF15 DLC1 STMN1 TFAP2C TUSC1

Column: Table1.XLSX-S4-Unnamed_1
Caption: Click here for additional data file
Genes (34): NOX4 ATF3 PRKAA2 ALB ATP6V1G2 CAV1 TXNIP TP63 GSDMC DUSP1 NGB ELANE ZFP36 IFNG DLC1 ANGPTL7 PRKN ALOX12 BAG3 CDO1 ALOX15B ALOX15 NRG2 ATG9B SLC2A12 BIRC5 PCK2 NLRP6 DUOX1 PLIN4 ITPR1 ZEB1 JUN HSPB8
